Gene lists read by software from the paper's tables and supplementary files (Rummagene). Names were converted to human gene symbols, whatever the organism studied; row order is not kept.

Genes (20): VAT1L TRIM41 MYCL AP2B1 DENND5B DNM1 COQ8A ARHGAP12 TM7SF3 LLGL1 GRAMD2A RGS16 CCNO SLC35G1 MTFR2 TMEM130 TMEM184A MADD NPC1 TGS1
Column: main.nxml-Table_3-Gene_Name

Genes (20): CDH11 MMP1 FAP GPX7 LCAT ANGPTL5 ADAM12 ACKR4 MAPK4 FHOD3 ITGA8 CKAP4 PCOLCE2 ARSJ TPM4 IKBIP CDO1 LOX MMP13 MFAP5
Column: main.nxml-Table_4-Gene_Name

Genes (16): TP53 GAPDH AMH NPC1 ACKR4 PLOD2 HDAC1 RB1 CDH11 ESR1 ESR2 VLDLR JUN FBLN1 SMAD3 WNT6
Column: mmc1.xlsx-Primers-Gene_Name

Genes (1072): AKT1 DPY30 RUNX3 IGF1 DNAJC3 QKI AGPAT2 SYVN1 ROCK1 E2F1 ARID4A HLX SRF HBEGF ASAH1 SIAH2 MMP12 BMP6 STOX1 PAX3 MET TCF3 SFPQ NLN TRPC4AP GDF2 LASP1 PSEN1 RABL6 HSPA5 CCNE1 CSF2 PTPN23 LSP1 BMAL1 CINP GLS DDIT3 DLX1 RBM14 ELP1 CLOCK TBXT IL27 RBBP8 MAP2K2 GPI MAPKAP1 HOXB13 ENG CTBP2 PKIA JUP IL18 POSTN NEUROG3 E2F2 CBFA2T2 PRKCI GNA14 HSPA9 TOR1A MAPK14 CTNS DUOXA1 MACROH2A1 ASCL1 KDM4B KIF26A TP73 MAP3K1 AHI1 AMBRA1 RUVBL2 CBLC MARK2 ARID2 CCN2 OSM SNAI1 SUB1 RADIL DCN RPA1 LDB1 FGFR1 PTF1A MED28 THBS4 NOX4 MLXIPL GPR55 HDAC4 EIF4G1 FGF9 CSDE1 SP3 PRKG1 PRKAA2 MFAP2 LLGL2 GDNF CHD4 NF1 SIX5 GSTO1 GH1 PDLIM1 LHX8 EGF PCDH11Y DKK4 PPP1R14B MAPK1 TFAP4 SDCBP ABCB4 ITGA9 PLAUR RPS6KA5 C5 SPARC DYRK1A PHF8 ERN1 MB HOXB3 PTPRR RPS11 CTSG EGFR EGR2 IPMK PTK2 TGFBR2 WNT5B MED13 CYP11B2 SLC48A1 ACTN4 NCF1 ACSL4 PPARGC1A IL13 NR3C2 HNF4A SOD1 KLF15 E2F6 MTA3 GDF9 CASP3 MAP2K5 ZBED6 PKP2 RET PXN TNF RCE1 CBX7 SERPINF1 RICTOR MECP2 LAMTOR1 DCX CCN5 INHA NRF1 VCP TERT PDGFA CDON IHH EHMT2 RARA ETV4 MST1R KDM3B BRD4 CISH WT1 RRAD PARPBP KAT6A CIC CSF1R MAP3K12 PPP1R1B RHOA PRNP CSNK2A1 TRAF2 PLD1 KAT2A MYCN ERG KLF6 CHD8 TCF7L1 FOS S100A12 DSP ERBB4 GSK3B SEL1L TGFB3 JUN KLF2 OGT RYR1 SPP1 CCN3 NAALADL2 HDAC7 HSP90B1 WNT4 NDN CST5 MKX VWF SETD2 APOE PPIF FADD RAF1 EPAS1 CLCN5 PRKACA TRPM2 OLFM2 CHI3L1 EBF1 RBX1 GAL3ST1 PLAT HDAC1 NPC1 FBXO32 EP400 IRS1 YY1 VGLL3 PHC1 AGA TWIST1 GRHL2 IKBKE FRK HIF1A PLCL1 LAMA2 NEUROG1 CTNNBIP1 HIC1 TICAM1 EIF3E MDM2 L1CAM SULF2 VEGFA DDR2 H2AX RPTOR NUS1 STARD5 ALDH2 CDKN1C CTNNB1 NUPR1 MASTL HOXB5 SMARCB1 RBPJ FOXO3 CX3CR1 TNKS TLX1 PIK3R1 RASSF1 AGRN FOXA2 DEF6 USP9X CHRM3 EGR3 UBA1 ANGPT2 SLC27A2 EIF4E HMGB1 TBX21 SMO HEXIM1 CAV1 APBB1 SENP1 ACTG1 OBSCN NAB2 SIN3A PARP2 ELOVL5 KRT19 NAE1 ACVRL1 HNRNPA2B1 GPS2 BMP15 NLRP3 CD24 PDS5B ADAM10 CUL4B MTA1 TFEB NDUFA13 NOTCH3 CAT PCLAF AFF1 HMGXB4 PTTG1 PTP4A1 UPF2 TSC2 ELL2 MBOAT7 NFIC HOXA3 LYPD6 SRC BCL6 CASP2 PHC2 FEV IL1B SMAD4 PLN MEDAG FOXO1 APP CDK4 S100A8 GNG2 PGR LTF FANCC KDM2B NCOA4 CHUK MAPT MDGA2 TCF7L2 HMGA1 RUNX1 RRP1B VEZF1 CCND1 PLCG1 TNFRSF13B SGPP2 OVOL1 MEF2A CD247 ATG5 RRM2 ZNF217 MYD88 DLL4 ARHGDIG SNRK PTH GNB5 CD44 HOXA9 PLAGL1 SRGN PURB AIF1 CHGA POU5F1 MBNL1 ATAD2 SRGAP1 MAPK3 UBR2 NPPB SND1 MED16 FBN1 TOP1 ITGB1 LIMA1 FLT1 MRTFA SCUBE3 NFKB1 SCP2 PTBP3 LMO2 TP53 GPX5 EIF4G2 GFAP ESRRA HOXA10 CYP27A1 PKD1 TBX2 MYOD1 RASGRF1 CEBPB YAP1 STUB1 AEBP1 NAMPT GATA6 MGP IBSP PHB1 CCR1 CNOT6 AKT3 NFYB MSX2 GHRH TAF4B PTH1R PORCN ROR1 RAC1 RBL1 MYBL2 NRAS TPM1 CTNNAL1 DDX5 TRIB1 MYOC PAK1 KLF3 FOXM1 MMP1 LIMS1 SAMSN1 SP1 MGAT1 PLAG1 SGCB CCAR2 PTPRC HGF GH2 KRAS DRD2 MMP7 PDGFC PCGF2 FGF1 HSD17B12 TAF4 GHRL F3 LARP1 ERBB3 CXCL12 SEPTIN9 CHRM4 SNCA RAD21 ERVW-1 MYB IRS2 EDN1 CASZ1 SH3TC2 ESR2 LHX1 SFRP1 IKBKG TRPV4 ACTL6A DSG2 SMAD6 NR2E1 CTNND1 USP6 SMAD2 FKBP4 MFSD2A ATF4 HOXC9 DES PINK1 LYL1 SRPK2 FOXQ1 NCOA3 IRAK1 CPT1B WNT1 EP300 CREM KLF11 ARSA TINCR FAS S100A6 CD38 GPAT4 AKT2 SREBF2 GLIS2 EFEMP2 PLG CCNK TNFRSF14 TCF20 CRTC1 KMT2A SMARCA4 PTGS1 TRIB3 MYL2 HDAC6 F2R TFAP2C TSPYL5 AGT RYK IL6 CTF1 ARID1A UXT MMP3 TLX3 TCF12 TCOF1 LTB4R2 THBS1 GCG IKBKB NOSTRIN WNT7A LSM1 MTPN CLDN2 MEIS1 DGCR8 MUC1 ATP5IF1 PLAC8 KLK4 FASN FABP1 GAB2 CREB1 DUSP5 SNAI2 DAG1 CASR DAB2IP MED1 KLHL42 CR1L IRF4 CSF3 IL15 STEAP3 BACH1 OSBPL8 IGFBP3 SAV1 BRCA1 RELB UBQLN2 NFYC GRIN3A RPS18 HELLS A2M SOX17 CGA MPZ SPRY1 AGTR1 RPL5 CREB3 TNRC6A ARID5B DDB1 HYAL1 TGFB2 TBK1 BMPR2 EED LIMS2 CAB39L ESR1 MEX3A CETP AHCTF1 VCAN IREB2 SYK S100A9 RUVBL1 WNT3A NFE2L2 IPPK NTRK2 EIF2AK3 GPX4 HRAS ITGB6 CCN4 CSF1 MRTFB CDKN2A PHLDA1 TFPI RNF2 TNFSF13B PRL SF1 AHR SIN3B TP63 PML DTX1 IL1A LPXN USP28 LIN28A LMNA THOC1 GAB1 SCAP TNFSF13 ORMDL3 PDLIM2 GNA15 DBI KAT5 CYP27B1 CDK2AP1 HDAC2 LMNB1 TREM1 ATG7 CFTR TNFSF12 CREB3L2 EPRS1 IKZF1 ZIC2 PDCD4 PELP1 IGFBP4 FZD7 PKM UBQLN1 ABCB7 NOTCH1 CD14 JUNB CIP2A KDM8 SMAD1 GFI1 GNMT FASLG PPARA JAG1 INSR NOTCH2 APC CTLA4 SSTR3 KITLG ILF3 SHH HOXB4 SET GJA1 PPIA EZH2 NPSR1 SGCD E2F4 REST SUZ12 DAXX COMMD3-BMI1 RAP1GDS1 NR5A2 RBFOX2 LAMC1 ZEB1 PLCD1 NGF CUEDC2 CLPP ECM1 DYSF ASXL1 CALCB TRAF7 CDKN1A STK11 RETNLB FHIT BRD2 TEAD2 INS CCDC80 BCL11B KLF4 IL5 DMD HEY2 CLEC4G ACAT1 RBL2 CKAP2L TRAP1 COL4A3 NRG1 PODXL SEMA7A NFATC1 EZR SRSF1 CNOT6L MSTN MAP4K4 PRLR MEF2D RHOJ SENP2 SIRT1 PPARGC1B ABL1 PRKAA1 COL5A1 BCL2L1 LTBP4 CREBBP EHHADH ACP1 DNMT3A PAPPA TGFBR1 H2AZ1 TRAF6 SMAD3 ADCYAP1 ARHGDIA IFNG XBP1 HNRNPK ACTA2 MTOR CNR1 IRF1 BMP7 LTBR SERPINH1 TWIST2 CX3CL1 SMYD3 SOX2 RB1 IDH1 SMTNL1 IGF2 CCR2 HMMR HES3 RAB1B TLR4 HAS2 C9orf72 HSD11B1 ITGA3 RUNX2 ADAM12 MAPK7 FA2H GNL3 RTN4 TNFSF14 EPO PEX5L COL18A1 MYH11 SMAD7 HOXD3 BMPER KDM5B PTGES IGF2BP1 TNFSF11 PIK3CG BMP1 EGLN1 PTPN3 PROKR1 FOXF2 IL4 SIRT6 GMNN ATF2 PIWIL4 FOLR1 NSUN6 BSG ISLR ADAM19 BRAF DGAT1 ATIC ETS2 GAST MFGE8 IDH2 CTSB ETV1 LEF1 CARM1 BMP2 STAT5B GNA13 PBX3 DSCAM NFKBIA NPR1 SBDS GNAQ ID2 CD28 ADAMTS12 TCF4 ETV5 SPRY2 GNA12 NR4A1 STIM1 IL21 CDK19 ELOVL3 HNRNPF HSP90AA1 MYC GATA1 IL2 STAT3 PAX6 PITX2 BARX2 PAK2 SREBF1 KIT ATN1 HOXC6 KLF5 EGR1 ALOX5 FGFR3 ONECUT1 ACTB ACSL3 INSIG1 LRAT SCX FGFR2 ARF1 DCLK1 SOX3 CCN1 BLACAT1 PIK3CB TLR2 DMRT1 NPPC SLC22A5 RNF139 WAC FLI1 MBD3 CRK FGF12 ILK ITGA11 TRPC1 VHL ST6GAL1 HSPG2 TARBP2 PPARG UHRF2 MKNK1 PTEN OGA PRKD2 HOXA4 RBM5 SF3B2 C1QBP AMOTL2 TEAD4 DAB2 DKK1 ATP7B FUS NFIL3 FOXO4 PLA2G6 E2F8 TGFB1 HSF1 SOX4 SFTPA1 UCP1 TNFAIP3 SOX1 TFDP1 FZD8 MXD1 KIF3A PSMB11 WNT5A ICAM1 BIRC5 GUSB MEMO1 NR1I3 MAT1A CXCR4 GSR ZNF350 UBR1 PTGER2 ATF6 CYLD PCYT2 ANXA1 EDN3 FBXW7 STAT4 HDAC5 NR3C1 HTT PPP1R13L AR ATP2A1 ALOX15 H1-2 NRL MAPK9 HOXA5 PAX7 MCAM SS18 GPER1 SETDB1 SP110 OTUD7B NOBOX SPTLC2 MYCL CCR5 COLQ F2 PTP4A2 SFRP4 PDE8A MGAT3 HOXA13 MYOCD IGFBP2 CDX1 LIPE PLIN5 BDNF MITF CDK2 FGF2 HOXB1 ERBB2 NSD3 IGF1R SNAP23 TMPO IL3 TNFRSF9 UCHL5 SOX11 PDX1 SMARCD3 YWHAQ UTRN HNRNPAB GATA4 TEAD3 DVL3 CALR NRG2 ROR2 MESP2 FGF10 TFRC ATF6B PHF12 PPARD ID3 SULT2B1 PRKAG3 DNMT3B BCKDHA JMJD1C TMBIM6 FEZF1 IRGM ARHGAP5 NR6A1 LGALS1 CTSD UGDH E2F3 PLK1 PTP4A3 HNF1B SUCNR1 MANF UCHL1 NFE2L1 MPL RARG DACT3 ACE2 NOX1 BMP4 TEAD1 IGFBP5 EGR4 FN1 POR ARNT YBX1 PLK3 KDM3A MESP1 MAX VTN TERF2IP SPDEF SPINT2 E2F7 ARHGAP31 IL9 GLI1 YOD1 CUL3 NRG4 SRA1 TIMP3 TACSTD2 EFEMP1 BMI1 MYBL1 NRIP1
Column: mmc2.xlsx-12M_preRvpreO_estcounts-2000-2021_QIAGEN_All_rights_reserved

Paper: PMC11625332
